Gene lists read by software from the paper's tables and supplementary files (Rummagene). Names were converted to human gene symbols, whatever the organism studied; row order is not kept.

Genes (14): CDKN1A CXCL2 CXCL8 FOS HMOX1 ICAM1 IL1B IL6 JUN MMP9 NFKBIA PTEN PTGS2 TNF
Column: fphar-16-1583509.nxml-TABLE_3-Candidate_target

Genes (14): ADRB2 CD14 CD40LG CDK4 DPP4 GJA1 IGFBP3 LYZ MGAM NCF1 OLR1 PLAUR SLPI THBD
Column: fphar-16-1583509.nxml-TABLE_3-Candidate_target_1

Genes (20): AKR1C1 AKR1C2 AKT1 ATG7 BAK1 BAX CHMP2B CHRNB1 CP CTH CYBB FASLG LPCAT3 MUSK PIK3CA PIK3R1 RIPK3 SAT2 TERT TP63
Column: fphar-16-1583509.nxml-TABLE_4-Ferroptosis-related_genes

Genes (20): ACSL1 ACSL3 ACSL4 ACSL6 BAD CHMP4B CHRNG DPP4 FDFT1 FOXO3 GSDMD GSDME GZMB MLKL PIK3CG PTK2B RAPSN SLC39A14 SLC7A11 YWHAH
Column: fphar-16-1583509.nxml-TABLE_4-Unnamed_1

Genes (20): ALOX15 APAF1 ARHGDIB BIRC2 BIRC3 CASP8 CHMP3 COQ2 FAS FTH1 FTL GCH1 GCLC GCLM IL1A IL1B IRF1 NOX1 PRF1 XIAP
Column: fphar-16-1583509.nxml-TABLE_4-Unnamed_2

Genes (18): CASP1 CASP10 CASP2 CASP4 CASP5 CASP6 CASP7 CHMP2A FASLG GPX4 GSS HMGCR HMOX1 HSPB1 IREB2 LMNB1 MAP1LC3C SLC40A1
Column: fphar-16-1583509.nxml-TABLE_4-Unnamed_3

Genes (18): ACSL5 CASP3 CASP9 CHMP5 CHMP7 DFFA DFFB GZMB IL18 LMNA NOX4 PARP1 PCBP1 PCBP2 PHKG2 POR SLC11A2 TLR3
Column: fphar-16-1583509.nxml-TABLE_4-Unnamed_4

Genes (19): BACH1 BCL2 CFLAR CHMP6 CISD1 CYCS GAS2 IRF2 LMNB2 PRNP RELA SAT1 SLC1A5 SLC39A8 SLC3A2 SPTAN1 STEAP3 TNF TNFRSF25
Column: fphar-16-1583509.nxml-TABLE_4-Unnamed_5

Genes (18): BID CASP4 CHMP4A CHMP6 CHUK ELANE FADD NCOA4 NFKB1 RIPK1 TF TFRC TNFSF10 TP53 TRADD TXNRD1 VDAC2 VDAC3
Column: fphar-16-1583509.nxml-TABLE_4-Unnamed_6

Genes (15): AIFM2 AKR1C3 ATG5 CBS CHMP4C FADD FTMT HMGB1 MAP1LC3A MAP1LC3B MAP3K14 NFKBIA SLC38A1 TP53 TRAF2
Column: fphar-16-1583509.nxml-TABLE_4-Unnamed_7

Genes (6): C2 C3 C4A C5 DPP4 HMOX1
Column: fphar-16-1583509.nxml-TABLE_5-Target

Genes (63): ADRB2 AKT1 APP AR BAX BCL2 BCL2L1 CALM1 CALM2 CALM3 CASP3 CASP7 CASP8 CASP9 CCND1 CDK2 CDK4 CDKN1A CDKN1B CHEK1 CYP19A1 DPP4 EGFR ERBB2 FASLG FASN HMOX1 HSP90AA1 HSP90AB1 HSP90B1 ICAM1 IL10 IL6 JUN MAPK1 MCL1 MDM2 MMP1 MMP2 MMP9 NCOA1 NCOA2 NFKBIA NOS1 NOS2 NOS3 NR3C2 PCNA PDE3A PGR PIK3CA PIK3CG PPARG PRKACA PRSS1 PTGS1 PTGS2 RB1 RELA TNF TOP1 TP53 XDH
Column: Table3.xlsx-Sheet1-Table_S3

Genes (42): ACHE ADCY2 ADRA1A ADRA1B ADRB2 BIRC5 CALM1 CCNB1 CD14 CD40LG CDK2 ESR1 ESR2 F10 F2 F7 GABRA1 GSK3B GSTP1 HGF IFNG IL2 IL4 INSR KCNH2 LACTB LBP NCOA2 NOS1 NOS2 NR3C2 NUF2 PDE3A PGR PIM1 PPARG PTGES SCN5A SLC2A4 TOP2A TYR XIAP
Column: Table3.xlsx-Sheet1-Unnamed_1

Genes (1065): ABCA1 ABCB1 ABCC3 ABCF2 ABHD13 ABHD14A ABHD15 ABHD18 ABHD5 ACP3 ACSL1 ADAMTS1 ADAMTSL4 ADCY7 ADGRE2 ADGRE3 ADGRG3 ADIPOR1 ADIRF ADM ADRB2 AFAP1L2 AFG2A AGAP1 ALDH1A1 ALDH2 ALDH5A1 ALOX5AP AMIGO1 AMIGO2 AMPD2 ANKEF1 ANKRD17 ANKRD22 ANKRD27 ANKRD46 ANPEP ANXA2R ANXA3 AOAH AOC3 APLP2 APOBEC3A APOBEC3G AQP9 AREG ARG1 ARHGAP26 ARHGEF40 ARID5A ARL14EP ARL17A ARL2 ARL5B ARMC1 ARMC10 ARMH3 ARRDC4 ARV1 ASAH1 ASF1A ASGR1 ASGR2 ATF7IP2 ATG2A ATG3 ATG4C ATG7 ATP6V0C ATP8B4 ATPAF1 ATXN1 ATXN10 AVPI1 B3GALT2 B3GNT5 BCCIP BCDIN3D BCL10 BCL2A1 BCL2L11 BCL2L13 BCL6 BCL9 BET1 BFAR BGN BHLHE40 BLNK BLOC1S5 BLTP3B BMP2K BMPR1A BMX BNIP3L BRD3OS BST1 BTBD19 BTG1 BTLA C10orf143 C11orf68 C11orf71 C11orf96 C14orf119 C1orf216 C2orf42 C2orf68 C2orf76 C5AR1 C6orf47 C9orf72 C9orf85 CACNA2D3 CALCRL CAMP CAMTA1 CAND2 CAPZA2 CARD11 CASP10 CASP6 CATSPER1 CAV2 CAVIN2 CCDC107 CCDC25 CCL14 CCL20 CCL3 CCL4 CCN2 CCNJL CCR2 CCR5 CCRL2 CD14 CD163 CD177 CD1D CD2 CD200R1 CD300LB CD300LF CD302 CD33 CD36 CD40LG CD55 CD68 CD83 CD93 CDA CDC42EP4 CDK4 CDKN1A CEACAM4 CEBPB CEBPD CENPQ CENPU CETN3 CFD CFH CFP CH25H CHD2 CHI3L1 CHMP4A CHMP4B CHP1 CHST15 CISH CLEC12A CLEC1A CLEC4A CLEC4D CLEC4E CLEC7A CLIC5 CLMN CMSS1 CMTM2 CNOT6L CNR1 CNTLN CNTNAP3 COA3 COG6 COLQ COPA COPB2 COTL1 COX11 COX18 COXFA4L3 CPD CPEB4 CPPED1 CPVL CR2 CREB5 CREBL2 CREBRF CREG1 CREM CRTAM CRYGS CRYZ CSF1R CSF2RA CSF2RB CSF3R CSNK1D CSRNP1 CST3 CSTA CSTF3 CTDSPL CTNNAL1 CTSS CXCL1 CXCL16 CXCL2 CXCL3 CXCL8 CXCR1 CXCR2 CXCR3 CXCR6 CYBB CYBRD1 CYP27A1 CYP2E1 CYP4F2 CYP4F3 CYRIA CYSTM1 DAPK1 DAPK2 DAXX DBP DCP1B DCTN6 DDIT3 DDIT4 DDX52 DEFA1 DENND2D DENND3 DFFB DGAT2 DHFR2 DIS3L DMAC1 DMXL2 DNAAF10 DNAI2 DNAJA1 DNAJC16 DOCK4 DOCK5 DPP4 DRAM1 DRC2 DRC9 DSEL DUSP1 DUSP10 DUSP2 DUSP4 DUSP5 DUSP6 DUSP7 DYRK4 DYSF ECHDC3 ECRG4 EDN1 EEF1AKMT3 EFCAB7 EFEMP1 EGR1 EGR2 EGR3 EIF1 EIF1AY EIF2B3 EIF2S3 EIF4G3 ELL2 ELN ELOVL4 ELP2 ELP4 EMC10 EMILIN2 EML5 ENOSF1 ENTR1 EOMES EPAS1 EPB41L3 EREG ERMN ERMP1 ETF1 ETS2 ETV3 F2R FAM171A1 FAM217B FAM219B FAM220A FAM3C FAM50B FAM86B1 FANCF FARS2 FBLN5 FBP1 FBXL4 FCAR FCER1G FCGR1A FCGR2A FCGR2C FCGR3A FCGR3B FCGRT FCN1 FEM1B FES FFAR2 FGD4 FGL2 FGR FHDC1 FKBP5 FNIP1 FOLR3 FOS FOSB FPR1 FPR2 FREM3 FRMD4B FSTL1 FUNDC1 FURIN FXYD6 FZD7 G0S2 GAB1 GAB2 GABARAPL1 GADD45A GADD45B GAL3ST4 GALNT12 GAS7 GATAD1 GBP3 GBP4 GCA GCSAM GDPD3 GDPGP1 GEMIN5 GEMIN6 GFOD1 GGPS1 GGTA1 GIMAP4 GIMAP6 GIMAP7 GIMAP8 GIN1 GJA1 GJB6 GK3 GLCE GLS GLT1D1 GLUL GNA13 GNA15 GNPDA1 GOLPH3L GOPC GPANK1 GPCPD1 GPR84 GPX3 GRINA GRN GSPT2 GTF2E1 GTF2H1 GZF1 GZMA GZMB GZMK H1-4 H2AC18 H2BC21 HAL HAUS3 HBEGF HCAR3 HCK HDDC3 HELB HERC3 HERC4 HIBCH HIVEP1 HK3 HLTF HMG20A HMOX1 HMOX2 HP HPCAL4 HSD11B1 HSPA1L HSPA6 HTRA1 ICAM1 ICAM2 ICAM4 ICE2 ID1 ID2 IDI1 IER3 IER5 IFI30 IFIH1 IFT38 IGFBP3 IGFBP7 IGIP IGSF6 IKBIP IKZF5 IL13RA1 IL18 IL1B IL1R2 IL1RN IL23R IL24 IL6 IL6ST IRAK3 IRF2 IRS2 ISCA1 ISCA2 ITGAM ITLN1 ITPRIP JDP2 JUN JUNB KBTBD3 KCNJ15 KCNJ2 KCTD12 KDM4C KDM5D KEAP1 KIF13A KIF20B KIR2DL5A KIR2DS2 KIT KLF10 KLF12 KLF4 KLHL15 KLHL42 KLHL6 KLRG1 KMT2A KMT5B KRT23 LAMB1 LAX1 LBH LCLAT1 LCMT2 LCN2 LEO1 LGALS2 LHFPL6 LIF LILRA2 LILRA3 LILRA5 LILRA6 LILRB1 LILRB2 LILRB3 LIMA1 LIN52 LIN7A LIPT1 LMAN2L LMO2 LONRF1 LPAR5 LPCAT2 LPCAT4 LRCH3 LRG1 LRIF1 LRMDA LRRC25 LRRC32 LRRC69 LRRK2 LST1 LTBP2 LUC7L LY9 LY96 LYN LYRM7 LYZ MAFB MAFF MAFG MANSC1 MAP1LC3B MAP3K8 MAPK1IP1L MARCKS MARS2 MBOAT7 MCAM MCEE MCEMP1 MEAK7 MED8 MEF2D MEST METRNL METTL1 METTL18 METTL25 METTL2A MEX3C MGAM MGP MINPP1 MITD1 MKKS MLLT10 MME MMP9 MMRN2 MMUT MNDA MOAP1 MON1A MORC2 MORN4 MPEG1 MPHOSPH6 MPHOSPH8 MPP1 MRPL18 MRPL35 MRPL50 MRPS14 MRPS17 MRPS28 MRPS5 MRPS6 MS4A6A MS4A7 MSH2 MSS51 MTARC1 MTIF3 MTLN MTMR10 MXD1 MYOF NAMPT NAPEPLD NAPG NBDY NCF1 NCF2 NCR3 NDST1 NDUFA8 NECAB2 NECTIN3 NFE2 NFIL3 NFKB2 NFKBIA NFKBIE NFKBIZ NFX1 NFYB NHLRC2 NIF3L1 NINJ1 NIPSNAP1 NLRP3 NME7 NME8 NOCT NOD2 NOG NOL4L NPL NPRL2 NR4A2 NR4A3 NRBF2 NRF1 NRGN NRIP1 NSFL1C NSG1 NUDT5 NUDT6 NUDT9 NUP42 NUP43 NUP58 NVL OAS1 OAS2 OAZ2 OGG1 OGN OLR1 OMA1 OMD OPTN ORM1 ORMDL2 OSCAR OSER1 OSGIN2 P2RX1 P2RY13 PAICS PAQR8 PARN PARP11 PCMT1 PDCD4 PDE4B PDE7A PDE9A PDGFC PDSS2 PDZD4 PDZD8 PEAR1 PECAM1 PELI1 PELI2 PFKFB3 PGBD2 PHACTR1 PHC2 PHLDA1 PHYH PID1 PIGA PIK3C2B PILRA PIM3 PLA2G2C PLA2G7 PLAU PLAUR PLBD1 PLEK PLEKHG2 PLIN2 PLK2 PLOD1 PLPP6 PLXNB2 PMAIP1 PNPLA4 POFUT4 POGK POLR1H POLR3K POP5 PPIF PPP1R15A PPP1R16B PPP1R21 PRAG1 PRAM1 PRDM1 PREPL PRIMPOL PRKACB PRKCD PROS1 PRPSAP2 PRR12 PRR5 PRRT3 PRSS35 PRXL2B PSAP PTAFR PTCH1 PTEN PTGDR PTGIS PTGS2 PTP4A1 PTPN12 PTPRE PTX3 PYGL PYGO2 PZP QKI QPCT RAB11FIP1 RAB1A RAB20 RAB22A RAB31 RAB32 RAB34 RAB8B RAD52 RAD54B RAMP2 RASGEF1A RASGEF1B RBM12B RBM38 RBM47 RBM6 RBM7 RBP7 RELT REPS2 RGS1 RGS2 RHBDD2 RHOXF2 RIC1 RIC8B RILPL2 RIN2 RIOK3 RIT1 RLF RLN1 RNASE1 RNASE2 RNF103 RNF125 RNF144A RNF144B RNF175 RNF19A RNF214 RNF34 RPH3A RPL31 RPS4Y1 RSRC2 RTN1 RTP4 RUVBL1 S100A12 S100A8 S100A9 S100P S1PR3 SAC3D1 SACS SAMSN1 SART3 SAT1 SBK1 SC5D SCML1 SDAD1 SDC2 SDE2 SDR16C5 SEC14L1 SEC23IP SEC62 SECTM1 SELP SEPTIN9 SERPINA1 SERPINB2 SERPINB8 SERPING1 SERPINI1 SESN3 SETX SF3B3 SGK1 SGMS2 SH3TC1 SHPK SHQ1 SHTN1 SIAH1 SIGLEC5 SIGLEC7 SIK1 SIRPA SIRPB1 SIRPB2 SIRPG SIT1 SKIL SLAIN2 SLAMF1 SLC11A1 SLC15A3 SLC22A4 SLC24A4 SLC25A33 SLC25A37 SLC26A8 SLC2A14 SLC2A3 SLC31A2 SLC35A1 SLC35B3 SLC35F5 SLC35G1 SLC3A1 SLC49A4 SLC6A16 SLC7A5 SLC7A7 SLC8A1 SLCO3A1 SLPI SMARCAD1 SMARCAL1 SMCHD1 SMIM8 SMKR1 SMYD4 SNAPC5 SNCA SNIP1 SNN SNUPN SNX5 SOCS2 SOCS3 SPARC SPARCL1 SPI1 SPINK2 SPON1 SRGN SSH1 SSH2 ST3GAL5 ST3GAL6 ST6GAL1 STAMBPL1 STK17B STN1 STON1 STT3A SULF1 SULF2 SUPT3H SYAP1 SYTL1 SYTL3 TAGAP TAMALIN TARP TBC1D8 TBXAS1 TCEA3 TCF7 TCN1 TDRKH TEK TENT5C TFB1M TFEC TGM2 THAP11 THAP2 THAP6 THBD THBS1 THEMIS THEMIS2 THNSL1 THYN1 TIGD7 TIMMDC1 TIMP2 TIPE2 TKT TLE3 TLR2 TLR4 TLR8 TM6SF1 TMCC3 TMEM116 TMEM119 TMEM169 TMEM176A TMEM176B TMEM186 TMEM200A TMEM204 TMEM60 TMEM68 TMOD4 TMPRSS3 TNF TNFAIP3 TNFAIP6 TNFAIP8 TNFRSF10C TNFSF12-TNFSF13 TNFSF13 TNS3 TOMM40L TOMM5 TOR1AIP2 TP53BP2 TP53INP2 TPBG TRA TRAF3IP3 TREM1 TREML4 TRIB1 TRIM35 TRIM5 TRIM68 TRMT13 TRMT1L TRNT1 TSPAN16 TSPAN18 TSPAN5 TTC13 TTC16 TTC27 TTC39B TUBB2A TUBB6 TULP2 TYROBP TYW2 UBASH3A UBE2A UBE2L3 UBE2T UBR4 UMPS USP18 USP21 USP9Y UTY VCAN VNN1 VNN2 VPS72 VSIG1 VSIG4 VSIR VSTM1 VTI1A VWF WDCP WDFY3 WDR36 WLS WTAP XRN2 YBX3 YES1 ZBTB10 ZCCHC4 ZEB2 ZFAND2A ZFAND4 ZFC3H1 ZFP3 ZFP36 ZFP82 ZFY ZFYVE28 ZHX2 ZKSCAN1 ZKSCAN7 ZNF140 ZNF165 ZNF185 ZNF189 ZNF2 ZNF224 ZNF232 ZNF24 ZNF260 ZNF267 ZNF277 ZNF284 ZNF30 ZNF302 ZNF320 ZNF326 ZNF331 ZNF382 ZNF385A ZNF404 ZNF419 ZNF420 ZNF436 ZNF443 ZNF512 ZNF543 ZNF544 ZNF557 ZNF559 ZNF57 ZNF594 ZNF595 ZNF607 ZNF621 ZNF623 ZNF652 ZNF691 ZNF703 ZNF718 ZNF740 ZNF785 ZNF786 ZNF792 ZSCAN12 ZSCAN21 ZSCAN26 ZSCAN32 ZW10
Column: Table1.xlsx-Sheet1-Table_S1_The_detailed_differentially_expressed_genes

Paper: PMC12069271
